Paper: PMC12696003
Source: Rummagene, which extracts columns of genes from supplementary tables. Genes are given as human symbols even where the study used another organism, and not in the table's order.

Column: 41467_2025_65991_MOESM3_ESM.xlsx-Novel_loci-Nearest_protein-coding_genes_20kb
Genes (135): AASS ABHD12 ACACA ADAMTS5 ADRA1B AGO2 AREL1 ASCC2 ATP10A AUTS2 BOD1L2 BTBD16 CACHD1 CACNA1D CACNA2D3 CALCOCO2 CALN1 CCDC63 CCDC85A CDK14 CEP85 COL13A1 CPS1 DCLK2 DLC1 DPP4 EAPP EGFR EYA1 EYA4 FAT1 FBN2 FGD4 FGFR2 FHL5 FNDC3B FSTL5 GABBR2 GABRR3 GALNT10 GALNT17 GFPT2 GPR12 HELLS HHIPL1 HLA-DQA1 HRK HTR3C IFT81 IPO8 IRAG1 ITGA1 KCNK5 KIF1B KIF26B KIF27 KLF10 KLHL8 LANCL1 LINGO2 LRCH1 LRP1 MCPH1 ME3 MEF2D MICU1 MMD MSRA MYEOV NCOR2 NEURL1 NLGN1 NR2C1 ONECUT1 PAH PAPPA PAX3 PAX5 PDZRN4 PHACTR1 PID1 PLEKHA5 PLXNA2 POU2AF2 POU4F3 PPP1R3B PPP2R2A PPP3CA PRKAR2A PRKN PRRC2B PTCH1 PTGDR PTPRQ QKI QTMAN RAD51B RALGAPA1 RANBP17 RASA3 RBMS3 RBMXL2 RGS6 RNF152 RNF213 ROBO1 SCN11A SCN9A SERPINA6 SH3PXD2A SLC14A2 SLC1A2 SLC5A11 SLCO1C1 SLIT3 SSBP3 SUGCT SULF2 SWAP70 TAS2R60 TBXAS1 TMEM163 TPRG1 TRPM3 TULP1 UBE2E2 ULBP3 VPS33B WDSUB1 XCL1 ZBTB17 ZEB2 ZFP36L1 ZFPM2 ZMIZ2
